Paper: PMC5376543
Source: Rummagene, which extracts columns of genes from supplementary tables. Genes are given as human symbols even where the study used another organism, and not in the table's order.

Column: JOD-13-168.nxml--Group; JOD-13-168.nxml--Groups
Caption: parameters (ΔL*, Δa*, Δb*) and color change (ΔE) in each group are listed in **Table 3**  Mean (standard deviation) values of ΔL*, Δa*, Δb* and ΔE*G1G2G3G4G5G6G7G8
Genes (6): BAG6, C6orf47, CLIC1, GPANK1, MSH5, PRB3
